Paper: PMC11330336
Gene lists read by software from the paper's tables and supplementary files (Rummagene). Names were converted to human gene symbols, whatever the organism studied; row order is not kept.

Column: 7518528.f7.docx-0-Genes
Genes (19): TG, ACTL9, CACNA1F, MYCBP2, KCNH8, SLC22A17, ABCC1, GREB1L, DCHS2, PLPPR2, SLAIN1, SAG, CSMD3, DHX16, ZNF846, TTN, KLHL13, DSC3, MYO15A

Column: 7518528.f8.docx-0-Interactor2
Genes (7): DICER1, AIFM1, DHX9, DKC1, ADAR, ACIN1, DDX54

Column: 7518528.f10.pdf-0-KDM4B
Genes (10): ZNF492, ZNF14, ZNF714, ZNF570, ZNF682, DNMT1, CD209, TIMM29, ZNF260, ELL
